Paper: PMC13782570
Source: Rummagene, which extracts columns of genes from supplementary tables. Genes are given as human symbols even where the study used another organism, and not in the table's order.

Column: 41467_2026_78845_MOESM1_ESM.pdf-7-Unnamed_0
Genes (5): CTSD, CTSH, CTSC, CTSK, CTSF

Column: 41467_2026_78845_MOESM1_ESM.pdf-11-TFE3
Genes (5): GAPDH, GPX4, FOXO1, FTH1, FTL

Column: 41467_2026_78845_MOESM14_ESM.xlsx-Fig_4-Unnamed_1
Genes (30): GCLC, DDIT4, FTH1, FTL, GPX1, GGT1, PRKCZ, GSTM5, IRS2, FOXO1, HMOX1, SORBS1, DPP4, ENPP1, AKR1C1, GGCT, IDH1, SPR, IGFBP3, AKR1C3, PCBD1, SORL1, QDPR, IGF2, PTGS1, MGST3, UCP2, SQSTM1, GPX4, GSTO1

Column: 41467_2026_78845_MOESM14_ESM.xlsx-Fig_6-Unnamed_1
Genes (40): MGP, THY1, IL6, MMP1, CXCL8, LRRC15, MMP2, CXCL1, FN1, MMP3, CXCL14, MME, COL8A2, COL12A1, ACTA2, LHX9, COL1A1, COL15A1, ADAMTS5, APP, COL3A1, NLGN1, ICAM5, FRMD4A, COL4A1, NTN4, CTSK, CPT1C, PLXNB3, COL11A1, PRRT2, TGFB2, GAS6, FHL1, MMP14, EGR3, LAMA1, MCAM, CRLF1, COL5A2

Column: 41467_2026_78845_MOESM14_ESM.xlsx-Suppl_Fig_5-Unnamed_1
Genes (70): ENAH, SYNPO2, EVL, MCAM, FHL1, PDLIM1, CDH13, PACSIN2, FBLIM1, SORBS1, LMO7, ARHGAP31, RAC2, SORBS2, CALR, TSPAN9, PHLDB2, ZNF185, VASP, HSP90B1, ENG, CAV1, ITGA8, NEDD9, CASS4, SCARF2, FZD1, CSRP1, CDC42EP1, CORO2B, NHS, PPP1R12A, NRP1, FLT1, EFS, BCAR1, AFAP1, PLAUR, ACTR2, TNS1, FBLN7, ITGB8, EPHA2, PROCR, FLNB, SNTB2, ITGA7, FAT1, FLNC, ACTN4, LPP, JUP, CNN1, HSPG2, TGFB1I1, FERMT2, LASP1, KRAS, MYH9, RHOB, ITGB3, CDH2, NHERF2, SPRY4, AJUBA, PDGFRB, DST, ITGA5, EHD3, PDLIM7
